Paper: PMC9463493
Gene lists read by software from the paper's tables and supplementary files (Rummagene). Names were converted to human gene symbols, whatever the organism studied; row order is not kept.

Column: LSA-2022-01493_SdataF2.xlsx-2B-Gene_Symbol
Genes (20): PDK4 LDHD PDK2 HIF3A LDHB PDK1 PDHB PDHX HIF1A PDHA1 PKM HK2 LDHA ENO3 HIF1AN ENO1 ENO2 HK1 ENO4 PDK3

Column: LSA-2022-01493_SdataF1.xlsx-1A_and_1B-Gene_Symbol
Genes (17): TNF IL1B CCL8 IDO1 TGFB2 IL6 CXCL8 IL18BP IL1R1 CCL2 TNFAIP6 SLPI TGFB3 TGFB1 NOS3 CD274 IL7
